Paper: PMC7491500
Gene lists read by software from the paper's tables and supplementary files (Rummagene). Names were converted to human gene symbols, whatever the organism studied; row order is not kept.

Column: IJBMS-23-1155.nxml--Gene_name
Caption: Green Master Mix from PCR biosystem (UK) and primers for target and reference genes (**Table 1**)  List of genes and the primer sequence used in qRT-PCR for gene experssion analysisHPRTACTBESR1ESR2ERAlphaERBetaESRRGGPERMAPK1MAPK3MAPK7
Genes (9): MAPK3, ESR1, MAPK7, HPRT1, GPER1, ESR2, MAPK1, ACTB, ESRRG
